Paper: PMC9418744 (part 2 of 2)
Source: Rummagene, which extracts columns of genes from supplementary tables. Genes are given as human symbols even where the study used another organism, and not in the table's order.

Column: mmc2.xlsx-PBI_Healthy_vs_GT3-Unnamed_2
Caption: Document S2. Tables S1–S29
Genes (1254): AADAT, AASS, ABCA8, ABCB9, ABCC5, ABCC8, ABHD8, ABLIM2, ACACB, ACAP1, ACE, ACKR1, ACOT11, ACSBG1, ACSL3, ACVR1C, ADA, ADA2, ADAMTS1, ADAMTS12, ADAMTS4, ADAMTS7, ADCY7, ADGB, ADGRD1, ADGRF1, ADGRG1, ADGRG3, ADGRG5, ADGRL4, ADGRV1, ADHFE1, ADM, ADTRP, AEN, AGAP2, AGRN, AGXT2, AHI1, AIF1L, AJAP1, AK7, AK8, AKAP14, AKR1C4, ALAD, ALCAM, ALDH1B1, ALDH1L1, ALDH1L2, ALLC, ALOX5AP, ALPL, ALS2CL, AMN1, ANGPTL4, ANK2, ANKMY1, ANKRA2, ANKRD22, ANKRD24, ANKRD29, ANKRD50, ANKRD55, ANKRD65, ANKRD66, ANO1, ANO4, ANOS1, AOX1, AP1S2, AP1S3, AP3B2, APELA, APLNR, APOBEC3F, APOBEC3H, APOBEC4, APOLD1, ARG2, ARHGAP15, ARHGAP18, ARHGAP20, ARHGAP9, ARHGEF2, ARHGEF40, ARHGEF6, ARID5A, ARL4A, ARMC12, ARMC3, ARMH1, ARNT2, ARPP21, ARRDC2, ARRDC3, ARSI, ART5, ASCC3, ATOH8, ATP2A3, ATP2C2, ATP8A1, ATXN1, AVPI1, AVPR2, B3GNT2, B3GNT5, BAALC, BAG1, BAG3, BANK1, BATF2, BAX, BBC3, BBS4, BCL6, BICDL1, BICDL2, BMP3, BNIP3, BOK, BPI, BPIFB1, BRSK2, BST2, BTLA, BUB1B, C17orf113, C1QA, C1QTNF2, C2, C3orf80, C6, CA1, CA14, CA6, CABYR, CACNA1B, CACNA1F, CACNA1H, CACNA2D2, CACNA2D3, CACNB4, CALHM5, CAMK4, CAMKK2, CAPN5, CAPN6, CARD11, CARD9, CARMIL2, CARMIL3, CASS4, CATIP, CATSPERE, CATSPERG, CAV1, CAV2, CCDC102A, CCDC107, CCDC170, CCDC180, CCDC190, CCDC197, CCDC24, CCDC33, CCDC34, CCDC78, CCDC81, CCL15, CCL4L1, CCL5, CCN5, CCND1, CCNG1, CCNJL, CCR3, CCR5, CCR6, CCR7, CCR9, CCS, CD19, CD1C, CD2, CD226, CD247, CD28, CD300LG, CD37, CD3D, CD3E, CD3G, CD40LG, CD46, CD55, CD5L, CD6, CD74, CD79A, CD79B, CD84, CD8A, CD8B, CD9, CD96, CDC25B, CDC37L1, CDC42EP4, CDC6, CDH13, CDH16, CDH22, CDH26, CDK5RAP3, CDKL1, CDKN1A, CEBPD, CENPN, CENPT, CEP126, CERKL, CETP, CFAP100, CFAP126, CFAP144, CFAP157, CFAP184, CFAP300, CFAP43, CFAP45, CFAP46, CFAP47, CFAP61, CFAP65, CFAP69, CFAP73, CFAP77, CFAP91, CGA, CGNL1, CHCHD7, CHI3L1, CHP2, CHRNA7, CHST2, CIB3, CIBAR2, CIITA, CIT, CKS2, CLCA2, CLDN1, CLDN5, CLEC10A, CLEC1A, CLEC2B, CLEC2D, CLEC6A, CLGN, CLIC5, CLIC6, CLSTN2, CLTCL1, CLXN, CMA1, CNBD2, CNIH3, CNTN6, CNTNAP1, COL13A1, COL15A1, COL4A3, COL4A4, COL6A3, COL9A2, CORIN, CORO6, COX20, CPB1, CPM, CREB3L2, CREM, CRHBP, CRIP1, CRISPLD2, CROCC2, CSRP2, CTH, CTNNAL1, CTSS, CTSW, CTTNBP2, CXCR3, CXCR6, CYB561, CYB5D1, CYP1A1, CYP24A1, CYP27A1, CYP2J2, CYP4B1, CYP4F12, CYSLTR2, DAAM2, DBP, DCC, DCDC1, DCP1B, DDIT4, DDX60, DEFB1, DEGS2, DENND1B, DENND1C, DENND5B, DEPP1, DGKD, DHRS2, DHRS9, DIPK1B, DIRAS2, DIXDC1, DKK1, DKK2, DMKN, DNAAF1, DNAAF4, DNAAF5, DNAH1, DNAH10, DNAH12, DNAH2, DNAH3, DNAH6, DNAH7, DNAH9, DNAI1, DNAJB13, DNAJC21, DNASE1L3, DNASE2, DNASE2B, DNER, DNMT3A, DOC2B, DOCK8, DOK4, DPH3, DPYSL4, DRC2, DRC3, DRC4, DRC5, DRC7, DSE, DSP, DST, DTHD1, DTL, DTX4, DYDC2, DYRK3, E2F1, ECHDC3, EDA2R, EDN3, EFCAB10, EFCAB6, EFCC1, EFNB2, EHF, EIF5B, ELL, ELL2, EMD, EME1, EML2, EML6, EMP1, ENDOD1, ENKUR, ENO4, ENPP6, ENTREP1, EOMES, EPB41L4A, EPB41L5, EPHA1, EPHA2, EPHB1, EPHX2, ERAP2, ERCC6L, ERG28, ERRFI1, ESM1, ESRRG, ETFBKMT, ETV7, EVA1A, EVA1C, EVC, EVI2B, EXO1, EZR, F2RL3, F3, FABP5, FAM107A, FAM110C, FAM117B, FAM135A, FAM162B, FAM163B, FAM167A, FAM177A1, FAM181B, FAM20C, FAM216B, FAM89A, FASLG, FBN2, FBXO31, FBXO32, FCER1A, FCHO1, FCMR, FCRL1, FCRL3, FCRL5, FCRL6, FDXR, FFAR4, FGD1, FGD3, FGF9, FGFBP1, FGFR2, FGFR3, FILIP1, FKBP4, FKBP5, FLNA, FLT3LG, FLVCR2, FMNL1, FN1, FNDC5, FOLR1, FOSL1, FOSL2, FOXO1, FOXO3, FOXO4, FOXS1, FPGS, FPR2, FRAS1, FRMD4A, FRMPD2, FSCN1, FSTL3, FXN, FZD8, GABARAPL1, GADD45A, GADD45B, GAL3ST1, GALE, GALNT13, GALNT15, GALNT5, GAREM1, GBP3, GBP7, GCA, GDF10, GDF15, GET4, GFI1, GFPT2, GFRA2, GGT5, GIMAP2, GIMAP4, GIMAP6, GIMAP7, GJA4, GK5, GLDN, GLUL, GNA14, GNAZ, GNB3, GNMT, GOT1, GPAM, GPC1, GPIHBP1, GPNMB, GPR155, GPR160, GPR171, GPR174, GPR18, GPR183, GPRC5A, GPX1, GPX3, GRAMD2A, GRAP2, GRB10, GRB7, GRHL3, GRIN2C, GRM3, GRN, GSDME, GZMB, GZMK, H1-2, HACE1, HAL, HAS1, HBM, HEATR5A, HEMGN, HEY1, HHAT, HIF3A, HMGB3, HOATZ, HOMER1, HOXB5, HPGD, HPGDS, HPS5, HRAS, HROB, HS3ST5, HSD11B2, HSPA4L, HSPB8, HTR1E, HTR1F, HTRA3, HVCN1, HYDIN, ICA1, ICOS, ID2, IDH2, IFNG, IGFBP2, IGFBP6, IGFL3, IGSF8, IHH, IKBKB, IKZF3, IL12RB2, IL18, IL18R1, IL18RAP, IL1R2, IL1RAP, IL2RA, IL2RB, IL2RG, IL33, IL33R, IL3RA, IL4R, IL7R, INKA1, INSR, INSYN2A, IQCH, IRAK3, IRF1, IRF4, IRS2, ISLR2, ISM1, ISOC1, ISYNA1, ITGA10, ITGA4, ITGA9, ITGB6, ITGB7, ITIH5, ITK, ITPKC, JADE2, JAKMIP1, JAKMIP2, JAM3, JCHAIN, JPH1, KANK3, KCNA2, KCNH2, KCNJ15, KCNK1, KCNMB4, KCNQ1, KCNS3, KCTD12, KCTD3, KEL, KHDC1L, KHDRBS3, KIAA0040, KIAA1549, KIAA2012, KIF12, KIF19, KIF21B, KIF26A, KITLG, KLF12, KLF15, KLHL8, KLRB1, KLRD1, KLRF1, KLRK1, KRT16, KRT18, KRT5, KSR1, KYAT3, LAMB1, LAMB4, LAPTM5, LAT, LAX1, LBH, LCK, LCN15, LCN2, LCN8, LEF1, LETM2, LHB, LHX8, LIN9, LMBR1, LOX, LPIN2, LPXN, LRATD2, LRP11, LRRC23, LRRC39, LRRC4, LRRC46, LRRC7, LRRC71, LRRN2, LRRN4CL, LRRTM4, LSP1, LTA4H, LTB, LTBP2, LTF, LUM, LURAP1, LYPD6B, MAB21L3, MAB21L4, MACF1, MAFF, MAFK, MAK, MAMDC2, MANF, MAOA, MAP1LC3A, MAP4K1, MAP6D1, MAPK4, MAPRE2, MAPT, MARCHF10, MARK3, MARVELD1, MATK, MATN3, MCF2L, MCM2, MCM3, MCMDC2, MCOLN2, MDFI, MDM2, ME1, MEDAG, MEST, MEX3B, MFAP3L, MFAP4, MFAP5, MICAL1, MIDN, MIIP, MISP, MLANA, MLPH, MMP1, MMP19, MMP7, MMP8, MMP9, MORN1, MPO, MRAP, MRC2, MS4A1, MS4A6E, MS4A8, MSC, MT-ND1, MT1X, MT2A, MTHFR, MTURN, MUC15, MUC5B, MVB12B, MVD, MXRA5, MYBL2, MYO10, MYO1B, MYO1H, MYOC, MZB1, NAALAD2, NADSYN1, NAPSA, NCKAP5, NCKAP5L, NCOA7, NCOR2, NCR1, NCR3, NDNF, NDST3, NECTIN3, NECTIN4, NEK6, NFATC4, NHSL2, NIBAN2, NKG7, NLRC3, NLRC5, NMU, NNMT, NOCT, NOP58, NOS1, NOTUM, NPNT, NR1D1, NR4A3, NRBP2, NRP1, NRXN1, NSG1, NT5DC2, NTAQ1, NTN4, NTNG2, NUMBL, NUP210, NUP62CL, NWD1, NWD2, OAZ3, ODAD2, ODAD4, OLFM1, OLFM4, OLFML2A, OMD, OPLAH, OSMR, P2RX7, P2RY10, P2RY8, P3H3, P4HA2, PACRG, PADI4, PAK1, PALM3, PAPPA, PAPSS2, PARD6B, PAXX, PC, PCBP3, PCDH11X, PCDH18, PCLAF, PCNA, PCOLCE, PDE1A, PDE3A, PDE5A, PDE8A, PDE9A, PDGFC, PDK1, PDK4, PEBP4, PHEX, PHKG1, PHLDA1, PHLDA3, PHLDB2, PHYHD1, PHYHIP, PI16, PI3, PIDD1, PIERCE1, PIEZO2, PIGA, PIGH, PIK3R3, PIK3R6, PIM3, PIPOX, PJA1, PKDCC, PKIA, PKMYT1, PKNOX2, PKP1, PLA1A, PLA2G2A, PLA2R1, PLAT, PLB1, PLCB2, PLCG1, PLCH2, PLCL2, PLEKHA7, PLEKHG2, PLEKHO1, PLEKHS1, PLPP3, PLXNB2, PLXND1, PMEL, PNPLA7, POLA2, POLD4, POLH, POLQ, PPIC, PPM1D, PPP1CB, PPP1R35, PPP1R42, PPY, PRELP, PRG4, PRICKLE1, PRKAB1, PRKAR2B, PRLR, PROCR, PROK2, PRR15L, PRR29, PRR5L, PRSS23, PRSS35, PSCA, PSD2, PTGFR, PTH1R, PTN, PTP4A1, PTPN21, PTPN7, PTPRC, PTPRCAP, PTPRD, PTPRO, PTTG1IP, PVALB, PYHIN1, RAB11FIP3, RAB30, RAB37, RAB40C, RAC3, RAD51, RAG1, RAMP3, RANBP3L, RAPGEF3, RARB, RASAL3, RASGEF1A, RASGRP2, RASGRP3, RASL11B, RASL12, RASSF5, RASSF6, RBIS, RCAN1, RCAN2, RCOR2, RDH10, RDX, RFESD, RGCC, RGS5, RGS9, RHOH, RHOU, RHPN2, RILPL1, RIN1, RMDN2, RMP64, ROBO2, ROPN1L, RP1, RPL22L1, RPS19, RPS27A, RPS27L, RRAGD, RRM2B, RRP12, RS1, RSPH1, RSPH14, RSPH4A, RSPO2, RTKN2, RTL8B, RTN1, RUBCNL, RUNX1T1, RUNX3, RXFP2, S100A12, S100A4, S100A8, S100A9, S100P, S1PR1, S1PR5, SACK1B, SAMD3, SAMD9, SBSPON, SCARB1, SCEL, SCGB1A1, SCML4, SCN1B, SCNN1A, SEC14L2, SEC14L4, SELENBP1, SEMA3A, SEMA3E, SEMA5A, SEMA6B, SEMA6D, SEPTIN6, SERINC2, SERPINA3, SERPINB11, SERPINB13, SERPINB2, SERPINB5, SERPINB8, SERPINE1, SERPINF2, SERTM1, SESN1, SESN2, SETD6, SFN, SFXN5, SGCD, SH2D1A, SH2D1B, SH2D2A, SH3BP4, SH3GL2, SHC2, SHROOM1, SIGLEC14, SIRPG, SIRT4, SIT1, SIX1, SKAP1, SKIDA1, SLAMF6, SLAMF7, SLC15A2, SLC18A2, SLC1A1, SLC1A2, SLC20A1, SLC22A23, SLC22A3, SLC22A4, SLC23A2, SLC24A4, SLC25A29, SLC25A53, SLC26A4, SLC30A2, SLC34A2, SLC35F2, SLC38A4, SLC38A5, SLC39A8, SLC3A2, SLC44A1, SLC49A3, SLC4A1, SLC50A1, SLC52A1, SLC60A1, SLC6A4, SLC7A1, SLC7A13, SLC7A2, SLC7A4, SLC7A8, SLC9A4, SLCO1A2, SLCO3A1, SLFN12L, SLITRK5, SLPI, SMARCD3, SMC6, SMIM2, SMIM31, SMIM5, SMPX, SNCAIP, SNPH, SNTG2, SNTN, SNX22, SOD2, SORBS2, SORCS2, SORD, SOSTDC1, SOX4, SPAG17, SPAG4, SPAG6, SPATA13, SPATA18, SPATA6L, SPATC1, SPC25, SPMIP8, SPON2, SPRED1, SPRY1, SPRY2, SPSB1, SPTA1, SQLE, SRCIN1, SRI, SRL, SRR, ST3GAL1, ST6GALNAC1, ST6GALNAC3, ST6GALNAC5, STAP1, STAT4, STEAP1, STEAP2, STK31, STK35, STMN3, STOML1, STON2, STX1B, STYXL1, SULF2, SULT2B1, SUSD2, SYCE3, SYDE2, SYN1, SYPL2, SYT7, TACR1, TAT, TATDN1, TBC1D10B, TBC1D10C, TBC1D8, TBX21, TCEAL4, TCF23, TCF7, TCFL5, TCTA, TCTN3, TEKT4, TESPA1, TET1, TEX26, TGFBI, THEMIS, THSD1, TIGIT, TIMELESS, TIMP1, TJP3, TKFC, TLNRD1, TMC5, TMC8, TMCC2, TMEM119, TMEM120B, TMEM123, TMEM132A, TMEM144, TMEM156, TMEM213, TMEM229B, TMEM255A, TMEM256, TMEM26, TMEM273, TMEM278, TMEM38A, TMEM52, TMT1A, TNC, TNFRSF10A, TNFRSF10B, TNFRSF25, TNFRSF6B, TNFRSF8, TNFSF15, TNIP3, TNNC1, TNNI1, TOB1, TOGARAM2, TOR1AIP2, TOX, TP53INP1, TPPP, TRABD2A, TRAF3IP3, TRAT1, TRIAP1, TRIL, TRIM40, TRIM58, TRIM67, TSC22D1, TSC22D3, TSNAXIP1, TSPAN12, TSPAN19, TSPYL2, TTC16, TTC39C, TTLL6, TXNIP, TYMS, UBASH3A, UBE2B, UGT2A1, UNC13D, UNC5CL, UNG, UPK1B, USP2, USP28, VASH1, VEGFA, VEGFC, VEPH1, VLDLR, VMO1, VNN1, VNN2, VPS13A, VPS9D1, VSNL1, VXN, WDR93, WFIKKN1, WHRN, WNK3, WNT11, WNT7A, WNT9B, WSCD2, WWC2, XCL1, XCR1, YBX3, YPEL4, ZAP70, ZBP1, ZBTB16, ZC4H2, ZDHHC23, ZDHHC9, ZFAND5, ZFP36L1, ZFP64, ZGRF1, ZMAT3, ZMYND10, ZNF106, ZNF346, ZNF385A, ZNF385C, ZNF483, ZNF541, ZNF711, ZNF74, ZNF823, ZNF827, ZSCAN31, ZWINT

Column: mmc2.xlsx-PBI_M_vs_F_veh-Unnamed_2
Caption: Document S2. Tables S1–S29
Genes (33): ADAMDEC1, AZU1, BPI, BTN3A3, CEACAM1, DDX3Y, EIF1AY, HIBCH, IFITM10, KDM5D, KDM6A, LCN2, LRRTM3, MMP9, OFD1, PSAPL1, PUDP, RPS4X, RPS4Y1, RPS4Y2, SBSN, SERPINB1, SLCO4C1, TBL1Y, TCN2, TDRD1, TNFAIP6, TRAPPC2, USP9Y, UTY, VCAN, ZFX, ZFY

Column: mmc2.xlsx-PBI_M_vs_F_GT3-Unnamed_2
Caption: Document S2. Tables S1–S29
Genes (23): AKR1B10, ANKFN1, BPIFB1, CLIC6, DCDC1, DDX3Y, EIF1AY, ERN2, KDM5D, KDM6A, NQO1, PIP, PPIL6, RFX2, RPS4Y1, RPS4Y2, SMIM31, TBL1Y, USH1C, USP9Y, UTY, ZFX, ZFY

Column: mmc2.xlsx-PBI_vehicle_vs_GT3_D4-Unnamed_2
Caption: Document S2. Tables S1–S29
Genes (122): ABCC8, ACSL1, AK7, ALPL, ANKFN1, ANKRD62, ANKRD66, ANKUB1, ARMC12, ASPSCR1, ATIC, ATP1B1, BPIFB1, C3orf80, CADM3, CAPN13, CCDC146, CCDC170, CFAP100, CFAP161, CFAP276, CFAP65, CLCA2, CLDN8, CNTNAP2, COL9A2, CSF3R, CXCR1, DAW1, DHODH, DHRS9, DNAAF1, DNAAF6, DNAH1, DNAH10, DNAH3, DNAH6, DNAH9, DNAI1, DRC12, EDN3, EFCAB10, EFHC2, FAM216B, FGF12, FLACC1, FRMPD2, FSCN1, FYB1, GPR160, GPX3, HBB, HYDIN, IL18RAP, IL1R2, IL2RA, IMPA2, KIF19, KIF24, LHB, LRIG3, MAP3K19, MAP3K8, MAPK4, MARCHF10, MGAM, MKI67, MMP25, MMP9, MORN5, MRPS14, MS4A6E, MS4A8, MUC15, MUC4, NAIP, NCF1, NECTIN4, NFE2, NLRP12, NME9, NWD1, OLFM4, PADI2, PCP2, PGAM2, PLAU, PLEKHS1, PROK2, PRR29, PSCA, RGS2, RIBC2, RSPH1, RSPH4A, S100A12, S100A8, SAXO2, SCGB1A1, SCGB3A1, SELL, SERPINB11, SLC17A8, SLC25A37, SORL1, SPAG17, SPATA18, SPATS1, SRPRB, ST6GALNAC1, SUSD2, TBC1D8, TEKT4, TMTC2, TOP2A, TTLL6, VNN1, VNN2, VWA3A, WDR49, WNT2, ZBBX

Column: mmc2.xlsx-PBI_vehicle_vs_GT3_D7-Unnamed_2
Caption: Document S2. Tables S1–S29
Genes (5): ALAD, COBL, SBSPON, ST6GALNAC5, TENM4

Column: mmc2.xlsx-TBI_PBI_GT3-Unnamed_2
Caption: Document S2. Tables S1–S29
Genes (250): A4GALT, ABO, ACAP1, ADAM8, ADGB, AK7, ALAS2, ALPL, AMOT, ANKFN1, ANLN, APOBEC3A, AQP9, ARG2, ARHGAP11A, ARHGAP9, ASPM, ATIC, AZU1, BAZ1A, BCAM, BIRC5, BLNK, BOK, BPI, BPIFB1, BRSK2, BTAF1, BUB1B, CAMP, CAV1, CAV2, CCDC150, CCDC187, CCNB2, CD177, CD300LB, CD33, CDCA2, CDKN2D, CERKL, CFAP210, CFAP43, CFAP46, CFAP99, CFP, CGA, CIB3, CIMAP1B, CLCA2, CLDN5, CNKSR2, COL15A1, COL2A1, COL4A3, COL4A4, CORO1A, CORO6, CRISP3, CSF3R, CST7, CXCR1, CXCR2, CYB561, DAAM2, DCDC1, DEPDC1, DHRS9, DLGAP5, DNAH2, DNAH5, DNAH6, DRC3, DTHD1, DTX4, DUSP26, E2F2, EFCAB10, ELAC1, ENDOU, ENOSF1, EVA1A, EVA1C, EVC, EYA4, EZH2, F2RL3, FABP5, FAM156A, FCN1, FGD3, FLVCR2, FPR2, FSCN1, FUT7, FYB1, GADD45B, GCA, GFI1, GPR160, GPR39, GPRC5A, GYPA, H2AC6, HBB, HBM, HEMGN, HJURP, HMGB3, HNMT, HOXD8, HPS5, HYDIN, IL12RB1, IL18RAP, IL1R2, IL2RA, IL4R, INO80D, IRAK3, ISG20, ITGA2B, IVNS1ABP, JAML, KCNA2, KHDC1L, KIF11, KIF12, KIF15, KIF23, KIF2C, KIF4A, KLHDC7A, LAT2, LCN2, LMNB1, LTF, MAPK4, MARCHF10, MEFV, MELK, MGAM, MIDN, MKI67, MMP25, MMP7, MMP8, MMP9, MPO, MS4A6E, MT2A, MUC5B, MXD1, MYBL2, MYSM1, NAIP, NDST3, NEK6, NEUROD6, NFE2, NLRP12, NNMT, NTAQ1, NUF2, NUSAP1, ODAD4, OLFM4, ORM1, P2RY13, PABPC1L, PADI2, PADI4, PALM3, PDE3A, PDK1, PECR, PGLYRP1, PI15, PIGA, PKDCC, PLA2G2D, PLAT, PLB1, PLXNA1, PNMA8A, PPM1H, PROK2, PRTN3, PSTPIP1, PTTG1, PTX3, RAB30, RDH10, RGS18, RGS2, RHAG, RIPOR2, RNASE3, RORA, RP1, RRM2, S100A12, S100A8, S100A9, SCARB1, SCEL, SCHIP1, SELL, SERPINB10, SERPINB11, SETX, SGO2, SIGLEC14, SIPA1L2, SLC35F2, SLC4A1, SLC9A4, SLIT1, SMAP2, SMIM2, SNTG2, SPATC1, SPTA1, STX19, SUSD2, SYTL3, TACR1, TAT, TBC1D10C, TBC1D8, TMEM125, TMEM273, TMEM71, TNFAIP3, TNFRSF6B, TOGARAM2, TOP2A, TREML2, TRH, TRIL, TROAP, TSPAN32, TTK, TUBB1, TXNIP, UGT2A1, WDR13, WSCD2, YBX3, ZNF337

Column: mmc2.xlsx-TBI_PBI_vehicle-Unnamed_2
Caption: Document S2. Tables S1–S29
Genes (111): ABCC3, ACAP1, ACKR1, AKR7A3, ALAS2, ANGPTL5, APOE, BIRC5, BPI, CA1, CD177, CDC42EP4, CEP85L, CHIT1, CLDN5, COL9A2, CPAMD8, CXCR1, CYP1A1, DEPDC7, DEPP1, DGKD, ELL2, EVA1A, F2RL3, FCRL5, FGF9, FLVCR2, FZD8, GADD45G, GCA, GK5, GPRC5A, GPRIN2, GYPA, HBB, HBM, HEMGN, IFI27L1, IL18RAP, IL1R2, IL4R, INSYN2A, ITGA9, JCHAIN, KCTD15, KHDC1L, LGI2, LIN7A, LMNB1, LSS, MGAM, MICALL2, MKI67, MMP25, MMP8, MMP9, MPO, MPP3, MPPED1, MS4A6E, MVB12B, MXD1, MXD3, NCAPG, NFE2, NNMT, NPDC1, OLFM4, PADI4, PCARE, PDE3A, PDIA5, PGLYRP1, PHLDA1, PKN3, PLAT, PLEKHG2, PLPP3, PLVAP, PPBP, PROK2, RCAN1, RHAG, S100A12, S100A8, S100A9, SELL, SELP, SH3BP4, SIGLEC14, SIPA1L2, SLAMF1, SLC22A23, SLC4A1, SMIM2, SPRY1, SULT2B1, TNFAIP3, TNFRSF6B, TOP2A, TRIM58, TSC22D1, VEGFC, VNN1, VNN2, WIPI1, WNT7A, WNT9B, YBX3, ZFP36

Column: mmc2.xlsx-TBI_PBI_M_GT3-Unnamed_2
Caption: Document S2. Tables S1–S29
Genes (124): ACAP1, ALAS2, ANGPTL4, APOC2, ARG2, ARHGAP9, ASPM, ATIC, ATP12A, AWAT2, BCAM, BLM, BOK, BPI, CADPS, CAMP, CAPN5, CAV2, CCNB2, CD177, CD1A, CDH16, CGA, CHST2, CLDN5, CLEC1A, CNTN6, COL15A1, CORO1A, CSF3R, CXCR1, CXCR2, CYP4B1, DNASE2B, DOK6, DYNC1I1, E2F2, EZH2, FCER1A, FCN1, FDXR, FMOD, FN1, FOLR1, FPR2, FYB1, GCA, GDF10, GPC1, GRIN2C, GSTK1, GYPA, HBB, HBM, HEMGN, HJURP, IGFBP3, IL18RAP, IL2RA, IRAK3, KCNA2, KHDC1L, LTF, MAPK4, MELK, MEST, MGAM, MKI67, MMP25, MMP8, MMP9, MS4A6E, MT2A, MXD1, NAIP, NDP, NFE2, NGEF, NLRP12, NNMT, PADI4, PDE3A, PGLYRP1, PIGA, PIP, PIPOX, PKDCC, PRLR, PROK2, PRTN3, RAP1GAP2, RGS11, RGS2, RHAG, RNASE1, S100A12, S100A8, SCEL, SCHIP1, SCNN1B, SCNN1G, SCTR, SELENBP1, SELL, SIGLEC14, SLC15A2, SLC49A3, SLC4A1, SNCAIP, SP110, SPTA1, SUSD2, TAT, TMEM120B, TNC, TNFRSF8, TOP2A, TREML2, VEGFA, VNN1, VNN2, WFDC2, WNT7A, ZNF154

Column: mmc2.xlsx-TBI_PBI_F_GT3-Unnamed_2
Caption: Document S2. Tables S1–S29
Genes (60): ACOT7, ALPL, AQP9, ATP6V1C2, AZU1, CD300LB, CFP, CGA, COCH, COL2A1, CXCL9, CXCR1, DPP6, DUSP26, ENOSF1, F2RL3, FCN1, FN3K, FYB1, GCA, HEMGN, HMGB3, IL18RAP, IL4R, KIF12, LAT2, LTF, MELK, MGAM, MIDN, MKI67, MMP25, MMP8, MMP9, MS4A6E, MXD1, NAIP, NFE2, NTAQ1, NUPR2, OLFM4, PADI4, PGLYRP1, PROK2, PYCR1, RGS2, RIPOR2, S100A12, S100A8, S100A9, SELL, SIGLEC14, SLC4A1, SMAP2, TACR1, TNFAIP3, TNFRSF6B, TREML2, VCAN, ZDHHC14
